Paper: PMC8604999
Gene lists read by software from the paper's tables and supplementary files (Rummagene). Names were converted to human gene symbols, whatever the organism studied; row order is not kept.

Column: 41467_2021_26881_MOESM4_ESM.xlsx-Suppl_Fig4-Targets
Genes (5): GLI3 SHH GLI1 GLI4 GLI2
